Paper: PMC9730287
Source: Rummagene, which extracts columns of genes from supplementary tables. Genes are given as human symbols even where the study used another organism, and not in the table's order.

Column: DataSheet_2.xlsx-StableD-Supplementary_Table_D_Top_100_genes_with_similar_expression_pattern_to_DDX21_gene_from_all_tumor_types_of_TCGA_datasets_by_GEPIA2
Caption: the genetic changes that occurred in UCEC tumor samples were copy number mutations ( **Supplementary Table S2B**)  Click here for additional data file
Genes (99): NUP50, ISG20L2, MOB1A, NOC3L, ARHGAP11A, KCMF1, VPS26A, LCOR, SRPK1, NUDCD1, MCMBP, RBM12, G3BP1, PSME3, AGO2, PUS7, NUP160, CHUK, NAA50, URB2, KPNA4, PTBP3, NAA15, NAA25, TDG, NUP153, B3GALNT2, GART, BCLAF1, SYNCRIP, METTL8, TTF2, WDR3, TMOD3, ZBED4, IDE, TAF2, ASXL2, MTPAP, WDR36, QTRT2, POLR1B, VTI1A, STRN, NOLC1, HEATR1, MMS22L, WDR43, UTP15, NOL10, AHCTF1, CPSF2, IARS1, TAF1A, CREB1, ZBTB11, EIF3J, EIF2S1, DKC1, KIF20B, SENP1, ZWILCH, BMS1, LARP4, TSR1, SERBP1, GTF2H3, UCHL5, ETF1, PATL1, ABCE1, UBA6, EIF3A, TFAM, ZNF207, UBE3C, NUP98, DDX46, NIP7, IPO7, NUCLEOLIN, PA2G4, OTUD4, PRPF40A, ARL5B, SMNDC1, MTDH, HSPA14, DDX18, SCYL2, POLR1A, LARP4B, ANAPC1, GNL3L, OPA1, NDC1, PAK2, ACTR2, ACTR3
